Source: Rummagene, which extracts columns of genes from supplementary tables. Genes are given as human symbols even where the study used another organism, and not in the table's order.

Genes (11): IRF5 RETN NOD2 TNFRSF11B FCGR2A MMP9 MPO TNFSF11 CRP MMP3 IL12B
Column: ijms-16-03885.nxml--Gene
Caption: (IRF5) and Fcχ receptor 2A (FCGR2A) were significantly associated with the presence of CAC (**Table 2**)  Genetic association with coronary atherosclerosis in patients with rheumatoid arthritis (RA)TNFRSF11BMMP3IL12BMMP9NOD2CRPTNFSF11MPORETNIRF5FCGR2A

Paper: PMC4346932
